Paper: PMC12174105
Gene lists read by software from the paper's tables and supplementary files (Rummagene). Names were converted to human gene symbols, whatever the organism studied; row order is not kept.

Column: fgene-16-1549684.nxml-TABLE_2-Target_genes
Genes (6): IGFBP5, WNT5B, HIF1AN, TCEAL1, SMAD7, PTEN
